Paper: PMC10703162 (part 2 of 2)
Source: Rummagene, which extracts columns of genes from supplementary tables. Genes are given as human symbols even where the study used another organism, and not in the table's order.

Column: Table1.XLSX-Sham_Peak_Sham_Late-Gene_ID
Caption: Click here for additional data file
Genes (810): ABCA5, ABCA7, ABCC6, ABCG4, ABI2, ABI3, ABI3BP, ACBD7, ACHE, ACMSD, ACOT8, ACVRL1, ADAMTS5, ADAMTSL2, ADGB, ADGRL3, ADK, ADRB1, AGO1, AGO2, AGPAT3, AGR3, AGXT2, AKAP14, ALAD, ALCAM, ALDH2, ALDOB, ALKAL2, ALMS1, ALPK3, AMER1, AMER2, ANKH, ANKRD34B, ANO9, APIP, APOD, ARAP2, ARC, ARHGAP8, ARHGEF37, ARL16, ARL5B, ARL6, ARMC9, ARMH4, ASB9, ASCL3, ASPNAT, ASS1, ASXL2, ATP10D, ATP1B1, ATP2C2, ATP5F1B, ATP6V0A4, ATP6V0B, ATXN10, AURKA, AZI2, B3GALT5, B3GNT2, B4GALNT3, BAIAP2L1, BAIAP2L2, BARX2, BAZ1B, BBOF1, BCAR1, BCAR3, BCAS1, BCL2L15, BEND5, BEND6, BET1, BHLHA15, BIRC2, BMAL2, BMP7, C1QTNF4, C22orf23, CA6, CA8, CACFD1, CACHD1, CADM2, CALHM6, CAMK2D, CAPN13, CAPN15, CAPN9, CARD11, CAST, CBX4, CCDC170, CCDC181, CCDC34, CCDC40, CCDC60, CCDC89, CCKAR, CCL19, CCL21, CCNA1, CCNT1, CCR7, CD38, CD44, CD99L2, CDK5RAP3, CDKL1, CELSR1, CENPS, CEP57L1, CEP70, CERKL, CFAP206, CFAP20DC, CFAP221, CFAP36, CFAP418, CFAP45, CFAP52, CFAP57, CFAP58, CFAP69, CFAP77, CFAP96, CFAP99, CHRD, CHRNA7, CHRNB2, CHST12, CHST4, CHST9, CIBAR1, CLCN1, CLCN2, CLDN1, CLGN, CLU, CMPK2, CMTM4, CNTN2, COCH, COG6, COL9A3, COLEC10, COMTD1, COQ10A, COXFA4L3, CPEB3, CPM, CPNE2, CPQ, CPS1, CPXM2, CRB1, CREB3L2, CSGALNACT2, CTHRC1, CTNNA2, CTSC, CTSH, CTSO, CX3CL1, CXCL8, CXCR4, CYB5R2, CYYR1, DAB2, DCLK3, DCPS, DDX60, DEF6, DEPDC7, DERL3, DFFA, DGAT2, DHX35, DHX58, DLEC1, DLGAP5, DLK1, DLK2, DLX5, DLX6, DNAAF11, DNAAF19, DNAAF4, DNAAF6, DNAH12, DNAI2, DNAI3, DNAJB13, DNAJB9, DNAL4, DNALI1, DOCK8, DONSON, DPCD, DPF3, DPH1, DRC1, DRC11, DRC3, DRC4, DRC7, DRC9, DTX3L, DYDC2, DYNC2H1, DYNC2I2, DYNLT1, DYNLT4, ECM1, ECRG4, EDIL3, EEIG1, EFCAB11, EFHC1, EFNA5, EIF4EBP3, ELAPOR1, ELF5, ELFN1, ELK4, ELOVL2, ENG, ENGASE, ENKUR, ENO4, ENPP4, ENTPD5, ENTPD6, ENTPD7, ENTREP1, EPB41L4B, EPHA7, EPHB2, EPHB6, EPN3, EPS8L2, EPSTI1, ERAP1, ERBB4, ERMP1, ERO1B, ESCO2, ESR1, ETNK1, ETV1, ETV7, EXOC3L4, F8, FABP3, FAM110B, FAM110C, FAM149B1, FAM169A, FAM219A, FAM81A, FAM81B, FASLG, FBXL18, FCHSD1, FCSK, FEV, FGF2, FHDC1, FIGN, FITM2, FKBP15, FLAD1, FLRT3, FMNL1, FOXN1, FRMPD4, FZD9, GALC, GALNT1, GALNT14, GAR1, GATA2, GATA3, GCC2, GCGR, GCM1, GCNT1, GDPD5, GGT1, GINM1, GINS2, GLRX, GMNN, GNAZ, GNPNAT1, GPAM, GPATCH2L, GPR137B, GPR162, GPR20, GPSM2, GRAMD1B, GREB1L, GREM1, GRHL3, GRIP2, GRM1, GRP, GSR, GTF3A, GTF3C6, GUCD1, HAPLN4, HAS2, HEBP1, HERPUD1, HES4, HEXB, HINFP, HMCN1, HMGCL, HMGN2, HNF1B, HNF4G, HOPX, HPGD, HSDL2, HTR7, ID3, IFI35, IFIH1, IFT140, IFT22, IFT25, IFT38, IFT43, IFT46, IFT54, IFT57, IFT74, IL1RAP, IL22RA1, IL31RA, IL4I1, ING5, INHBB, INO80C, INTS4, IQUB, IRAK1BP1, IRF7, IRF8, ISYNA1, ITGAV, ITGB5, ITIH5, ITM2B, ITM2C, ITPRID1, ITSN1, JHY, KATNAL2, KCNA4, KCNA6, KCNE3, KCNH1, KCNRG, KCTD14, KCTD19, KDSR, KERA, KIAA0586, KIAA0753, KIF12, KIF1B, KIF26B, KIF5C, KIF9, KIFAP3, KL, KLF5, KLF9, KLHDC1, KLHL3, KLHL4, KRT19, LAMA3, LAMP5, LARP1, LARP7, LCA5, LCAT, LGALS3, LGR5, LHCGR, LHFPL3, LMAN1, LMO7, LOXL2, LOXL4, LPCAT2, LPO, LRATD2, LRRC23, LRRC66, LRRC7, LRRC71, LRRC72, LRRD1, LRRN1, LSM7, LXN, LYN, LZTS3, MACIR, MACROH2A2, MAFA, MAGI1, MANSC4, MARCO, MCF2L, MCOLN3, MCRIP2, MCTP2, MDH1B, MEGF6, MEIG1, MELTF, MGST2, MIA3, MIGA2, MIOX, MITD1, MLF1, MLXIP, MSH3, MSMP, MTG2, MTMR7, MTMR9, MTREX, MVK, MX1, MXD4, MYD88, MYO10, MYO19, MYO9A, MYOM2, MYOM3, NAALADL2, NBEAL1, NBEAL2, NCAN, NCK2, NDNF, NEDD4L, NEK11, NENF, NET1, NFATC2, NFIC, NHERF1, NIM1K, NIPA1, NIPAL4, NKAP, NKD1, NKIRAS1, NLN, NLRC3, NME5, NNT, NOS1, NOS2, NPAS3, NPBWR1, NPTX2, NPTXR, NRXN3, NSD1, NT5DC4, NT5E, NTM, OAF, ODAD2, ODAD4, ODC1, OGDH, OLFM1, OPRM1, OSBPL3, OTOF, OTOP1, OTOP2, OTUD4, OVCH2, P2RX5, PACRG, PAG1, PALM, PAM, PAPOLG, PARP14, PARP15, PARP4, PARP9, PASD1, PBK, PBLD, PCDH19, PCDH20, PCDHAC2, PCLO, PCSK2, PCSK5, PCSK6, PCSK9, PDE1A, PENK, PFN4, PHETA1, PHOSPHO1, PHYHIPL, PI4K2B, PIGR, PIK3R1, PIMREG, PITPNM3, PKNOX2, PLAC8, PLAC8L1, PLAU, PLCG2, PLEKHH1, PLEKHM3, PLK4, PLPPR4, PLS1, PMEPA1, PNRC2, POC1A, POC5, POGLUT1, POLR1F, POMT2, PP2D1, PPARGC1B, PPFIA2, PPIL6, PPL, PPM1L, PPP1R3B, PPP1R42, PREX1, PRKG2, PRLH, PROX1, PRR5L, PRXL2A, PSTK, PTAR1, PTER, PTPRB, PTPRZ1, PTTG1, QPCT, RAB11FIP4, RAB17, RAB29, RAB33A, RAD18, RAP1A, RAP1GAP2, RAP1GDS1, RAPH1, RARB, RASAL2, RASEF, RASGEF1A, RASL11B, RBM11, RBM43, RBMS2, RC3H1, RCOR3, REEP6, RET, RETSAT, RFC2, RHBDL3, RHOF, RIBC2, RIMBP2, RIOX2, RIPK2, RNF128, RNF144B, RNF182, RNF186, RNLS, RPL3L, RRAD, RSAD2, RSPH1, RSPH9, RSPO1, RUBCNL, RUVBL1, S100A11, S100A6, S100Z, SACK1C, SALL1, SALL3, SAMD11, SAMD12, SAP30, SAXO2, SCG3, SCNN1A, SCNN1B, SCNN1G, SCTR, SDCBP, SEL1L, SEMA3E, SEMA4G, SEMA6A, SEPSECS, SERPINB1, SERPINB5, SERPINE2, SERPINF2, SFMBT2, SGSM1, SGSM2, SH2D3C, SH2D4A, SH2D4B, SH3BP2, SH3GLB2, SH3TC1, SH3TC2, SIX4, SKAP2, SLC12A9, SLC13A5, SLC14A2, SLC16A12, SLC16A5, SLC16A9, SLC17A9, SLC1A3, SLC20A1, SLC22A15, SLC25A10, SLC25A15, SLC25A37, SLC28A3, SLC2A10, SLC30A7, SLC33A1, SLC34A2, SLC35F3, SLC38A1, SLC38A11, SLC41A1, SLC46A3, SLC5A11, SLC67A2, SLC6A6, SLC7A11, SLC7A3, SLC9A2, SLC9D1, SLCO3A1, SMAD9, SMCHD1, SMG5, SMIM14, SNTN, SNX8, SORCS2, SOX10, SOX2, SP4, SPACA9, SPAG6, SPATA17, SPHKAP, SPIN1, SPMIP6, SPOCK3, SPON1, SPRY3, SRM, SRPRA, SRPX, SSH2, SSTR3, SSX2IP, ST14, ST3GAL4, ST6GAL2, ST6GALNAC5, STARD8, STIL, STK31, STMN1, STRA6, STX19, SUCO, SULT1C3, SURF4, SVOPL, SYN2, SYNDIG1, SYNGR3, SYT1, SYTL5, TBC1D13, TBC1D8B, TBX15, TBXT, TCEA3, TCF24, TCF7, TCFL5, TDG, TEKT4, TENM3, TERB2, TESC, TESK2, TEX36, TEX9, TF, TFAP2A, TFAP2C, TFCP2L1, TGIF1, THBS2, TLR3, TMCC3, TMED8, TMEM108, TMEM132D, TMEM161B, TMEM17, TMEM181, TMEM214, TMEM52, TMEM82, TMPRSS2, TNFRSF11B, TOM1L1, TOX, TP53INP2, TP63, TPRG1L, TRABD, TRIL, TRIM13, TRIM29, TRIM7, TRMT9B, TRPC7, TRPM5, TRUB2, TSGA10, TSPAN19, TTC29, TTC39A, TTYH2, TUBB, TYK2, TYRO3, UBE2R2, UBE2T, UBXN10, UBXN11, UBXN2B, UCHL1, UGGT2, UPK1B, VIM, VIPR1, VOPP1, VRK2, WDPCP, WEE1, WHRN, WNT10A, WNT7B, XYLT1, YPEL1, ZBTB20, ZC3H12C, ZC3H12D, ZC4H2, ZDHHC15, ZDHHC2, ZDHHC23, ZDHHC3, ZNF366, ZNFX1

Column: Table1.XLSX-Semen_Early_Semen_Peak-Gene_ID
Caption: Click here for additional data file
Genes (938): A2M, AADAC, ABCA3, ACLY, ACSM5, ACSS2, ACTC1, ACTG2, ADAM12, ADAM19, ADAMTS17, ADAMTS2, ADAMTS5, ADAMTS7, ADAMTSL1, ADAMTSL2, ADAP1, ADCY8, ADD2, ADRA2A, ADRA2C, AEBP1, AFAP1, AGBL3, AGPAT2, AGR3, ALDH1L2, ALMS1, ALPK2, AMPD3, ANGPTL5, ANKLE1, ANKMY1, ANKRD34B, ANKRD42, ANLN, ANO2, APMAP, APOA1, APOLD1, ARG2, ARHGAP11A, ARHGAP19, ARHGAP22, ARHGDIB, ARHGEF3, ARHGEF39, ARMH4, ARPC1B, ARSB, ASAH1, ASIC1, ASIC2, ASPM, ASPN, ASTN2, ATAD2, ATAD5, ATIC, ATOH8, ATP10B, ATP8B3, AUH, AURKA, B4GALNT4, BARD1, BBOF1, BBS7, BBS9, BEND3, BMF, BORA, BRINP2, BRINP3, BTBD17, BUB1, C10orf71, C11orf97, C12orf75, C17orf67, C1QB, C1QC, C1QTNF6, C1S, C1orf174, C5, C6orf132, CA10, CA4, CA9, CACHD1, CACNA1B, CACNG5, CADPS2, CALB2, CAPG, CASP6, CBARP, CBX7, CBY2, CCDC148, CCDC157, CCDC3, CCDC39, CCDC73, CCDC77, CCDC89, CCK, CCKBR, CCN4, CCNA1, CCNB2, CCNB3, CCNE2, CCNF, CCNI, CCNO, CCPG1, CD164, CD34, CD74, CD82, CDC20, CDC20B, CDC45, CDCA2, CDH11, CDH18, CDHR2, CDHR3, CDK1, CDKN1B, CDKN3, CDO1, CDT1, CENPE, CENPF, CENPH, CENPI, CENPL, CENPM, CENPN, CENPO, CENPP, CENPQ, CENPU, CENPW, CEP128, CEP135, CEP152, CEP192, CEP55, CEP57L1, CEP83, CEP95, CERCAM, CERK, CFAP161, CFAP206, CFAP251, CFAP300, CFAP58, CFAP69, CFAP74, CFTR, CGAS, CHAD, CHADL, CHDH, CHEK1, CHRD, CHRM3, CHRNA7, CHST13, CHTF8, CIB2, CIP2A, CITED4, CKAP2, CKS1B, CLCN2, CLCN4, CMPK2, CMTM3, CNGA4, CNN2, CNTN2, COCH, COL14A1, COL15A1, COL16A1, COL18A1, COL20A1, COL21A1, COL28A1, COL4A1, COL4A2, COL4A6, COL5A1, COL5A2, COL6A1, COL6A2, COMP, COQ10B, CORIN, CORO2A, COXFA4L3, CPAP, CPE, CPM, CPQ, CPS1, CPT1A, CREB3, CREBRF, CREG1, CRIM1, CRISPLD1, CRYBB2, CSGALNACT1, CST7, CSTA, CTBS, CTDSP1, CTHRC1, CTSA, CTSD, CTSK, CTSZ, CTXN1, CX3CR1, CXCL14, CXCR4, CYB561, CYP4V2, DBF4, DBN1, DCN, DDR2, DDX11, DDX60, DEPDC1, DEUP1, DGKB, DGKK, DHDH, DHRS11, DHRSX, DIAPH3, DIPK1B, DIXDC1, DLD, DLEC1, DLGAP5, DLK1, DMC1, DNA2, DNAH10, DNAH3, DNAH7, DNAI3, DNAJC10, DNAJC3, DNASE1L3, DONSON, DPYS, DPYSL5, DRC1, DRC11, DRC3, DRC5, DSE, DTL, DUSP28, DUT, DYNC1I1, DYNLRB2, DYNLT1, DYNLT2, DYNLT4, E2F2, E2F7, E2F8, ECM2, ECRG4, ECT2, EDA2R, EFCAB11, EFHC2, ELAPOR1, ELAVL4, ELL2, ELMO1, ELMO3, EMC7, ENKUR, ENO4, ENTPD2, ENTPD5, ENTREP1, EPHB6, EPSTI1, ERI2, ERMP1, ERN2, ERO1A, ERO1B, ESCO2, ESPL1, EVA1B, EXO1, EXTL1, EYA2, F5, FAAP24, FABP3, FAM107A, FAM124A, FAM184B, FAM221A, FANCA, FANCB, FANCD2, FANCF, FANCI, FANCL, FAR2, FAT4, FBLIM1, FBLN2, FBLN5, FBN2, FBN3, FBXO39, FBXO43, FDFT1, FEN1, FEZ1, FGF2, FGFBP1, FGFR4, FGL1, FKBP10, FKBP7, FKBP9, FLRT3, FMOD, FN1, FNDC1, FOXM1, FOXN1, FOXN4, FRMD3, FRMD7, FSTL1, FZD10, GABPB2, GADL1, GAL3ST2, GALC, GALNT14, GAS2, GAS2L3, GASK1A, GCG, GCK, GCNT3, GCNT7, GDAP1, GDPD5, GFRA3, GINS1, GJB3, GJC1, GLA, GLOD5, GLT8D2, GMCL1, GMNN, GNG2, GNG4, GNS, GPR135, GPSM2, GPX7, GRID2IP, GRP, GSDME, GSG1, GSTK1, GSTZ1, GTSE1, GUCY2C, GUSB, GZMA, HACD4, HAPLN3, HASPIN, HAUS1, HAUS3, HAUS8, HAVCR2, HEPH, HID1, HJURP, HMCN1, HMMR, HNMT, HPGD, HSPB2, HTRA3, HYLS1, HYOU1, ID2, ID3, IFITM5, IGF2R, IGSF5, IL18R1, IL1RAP, ILK, INCENP, ING5, INSRR, IPPK, IQCH, IRF7, ITGB2, ITGB3BP, ITIH2, ITIH5, ITM2A, ITPRID1, ITPRID2, JAML, KCNA6, KCNAB1, KCNE2, KCNE3, KCNK13, KCNU1, KCNV1, KCTD19, KDELR3, KERA, KIAA0319L, KIF11, KIF14, KIF15, KIF18A, KIF18B, KIF20A, KIF23, KIF26A, KIF2C, KIF4A, KNL1, KNSTRN, KNTC1, KPNA2, KREMEN1, LAMA1, LAMC1, LCA5L, LCAT, LCT, LECT2, LEKR1, LGALS1, LGALS3, LGALSL, LGR5, LHCGR, LHFPL6, LIMD2, LIN7A, LINGO1, LMNB1, LMNB2, LMO2, LOXL4, LPAR3, LPL, LRRC18, LRRC40, LRRC46, LRRC7, LRRC73, LRRC74B, LRRD1, LRRTM1, LSAMP, LTBP2, LUM, LXN, LYPD1, LYPD6B, MAD2L1, MAD2L1BP, MAN1C1, MAN2B2, MANEA, MANF, MANSC1, MAP1LC3A, MASP1, MATN2, MATN4, MBOAT1, MCM10, MCM2, MCM3, MCM4, MCM5, MCM6, MCM9, MDGA1, MDK, ME3, MED30, MEIG1, METTL18, MFAP2, MFSD6, MIB2, MITD1, MMP13, MND1, MORN2, MORN3, MOV10L1, MPZL1, MPZL2, MS4A12, MSH6, MSLN, MSMO1, MT-ND3, MT4, MTBP, MTFR2, MTHFD1L, MXRA5, MYB, MYBL2, MYCN, MYL4, MYO19, MYO3B, MYOC, MYOM3, NASP, NAV3, NAXD, NCAM1, NCAPD3, NCAPG, NCAPG2, NCAPH, NCAPH2, NDC80, NDST3, NDUFAF8, NECTIN1, NECTIN4, NEIL3, NEK2, NEK3, NEURL1B, NFIC, NID1, NID2, NIPAL4, NLGN3, NME3, NME5, NMRK2, NOTUM, NPC1, NPC2, NPDC1, NPR3, NPTX2, NQO2, NR2E1, NRGN, NT5DC4, NTM, NTRK3, NUCB2, NUDT14, NUF2, NUP210, NUSAP1, NWD2, NXPH2, OAF, OBSL1, ODAD2, ODC1, ODF2, ODF2L, OLFM1, OLFML2B, OLFML3, OPRM1, OPTC, OTOP2, OTOP3, OTUD7A, P2RX2, P2RX4, P2RX5, P2RX6, P3H3, PACRGL, PANX2, PAPOLG, PAPPA, PARP14, PARP15, PASK, PATL2, PBK, PCLO, PCSK4, PCSK5, PDCD1LG2, PDE3B, PDE4D, PDIA4, PDK4, PDP1, PDXK, PFN4, PGRMC1, PHF11, PI15, PIF1, PIGK, PIGO, PIGR, PIK3IP1, PIM3, PIMREG, PIPOX, PKD2, PKDCC, PKN3, PLAAT1, PLAC8, PLB1, PLCD4, PLK1, PLK4, PLSCR1, POC1A, POC5, POLQ, POPDC2, POU2F3, PP2D1, PPIC, PPP1R3A, PPP1R42, PRCP, PRKCB, PRKG2, PRLH, PROM2, PROS1, PRR11, PRSS23, PSAP, PSEN2, PTCH2, PTDSS1, PTER, PTGS1, PTH1R, PTN, PTPRS, PTPRU, PTPRZ1, PTTG1, PXDN, PXYLP1, QTMAN, RAB15, RAB34, RAC2, RACGAP1, RAD51, RAD52, RAD9B, RAP1A, RAP1GAP2, RAP2B, RARRES1, RASA3, RASAL3, RASD2, RASGRF1, RBBP7, RETREG1, RFLNA, RGS11, RGS5, RHAG, RIMS3, RIN3, RNF149, RNF186, RNF224, ROBO1, ROPN1L, RPGRIP1L, RPL22L1, RRM2, RSAD2, RSPH9, RTCB, RTKN2, RTN4RL1, RUMY1, S100B, SACK1B, SACK1D, SAMD3, SASS6, SAXO2, SCD, SCN2B, SCN3A, SCRN1, SCTR, SCUBE1, SDC4, SDF2L1, SEC11C, SEC14L5, SEL1L, SEL1L3, SEMA3F, SEMA3G, SEMA4B, SERINC2, SERINC3, SERPIND1, SERPINH1, SETD4, SFRP2, SGIP1, SGO1, SGSM3, SGTB, SH2D4B, SHCBP1, SHMT1, SINHCAF, SKA3, SLA, SLBP, SLC10A4, SLC14A2, SLC15A1, SLC16A5, SLC25A37, SLC25A40, SLC2A1, SLC35C1, SLC35G1, SLC37A1, SLC37A2, SLC38A8, SLC3A1, SLC41A1, SLC41A2, SLC44A5, SLC45A3, SLC4A9, SLC6A11, SLC6A17, SLC6A9, SLC9A7, SLCO2B1, SLCO4A1, SLCO4C1, SLIT3, SLITRK4, SLX4IP, SMC4, SMIM14, SMPDL3B, SMPX, SNAI1, SNAI2, SNAP25, SNCG, SOD3, SORL1, SOX30, SPACA9, SPAG17, SPAG6, SPARC, SPATA1, SPATA17, SPC25, SPDYA, SPECC1L, SPINT1, SPP1, SQLE, SRPRA, SST, ST6GALNAC2, ST8SIA2, STARD4, STC1, STIL, STKLD1, STMN1, STOML3, STRA6, STXBP5, SYCP1, SYNPR, SYT13, SYT15, TAP1, TAX1BP1, TBX15, TBXT, TC2N, TCF7L1, TCP11L1, TDRD1, TEKT3, TEKT4, TENT5A, TERB1, TERF1, TESC, TESK2, TEX36, TF, TFDP1, TFF2, TGIF2, TGM2, THBS2, THSD1, THYN1, TICRR, TIE1, TK1, TLL2, TM7SF3, TMBIM1, TMED10, TMED5, TMEM106B, TMEM117, TMEM144, TMEM169, TMEM198, TMEM247, TMEM35A, TMEM74, TMEM9B, TMOD2, TMPRSS13, TMPRSS4, TMPRSS7, TMSB15B, TMTC2, TMX1, TNIP1, TNNI2, TOM1L1, TOP2A, TOPAZ1, TOX3, TPH2, TPX2, TRAIP, TRIM59, TRIP13, TSGA10, TSPAN1, TSPAN15, TSPAN19, TSPAN8, TTC29, TTLL10, TTLL12, TTLL5, TTPA, TTR, TUBAL3, TUSC3, TWIST2, TXLNB, TYMS, UBE2C, UBE2T, UBTD1, UBXN11, UCN3, UHRF1, ULK4, UNC13A, UPK3A, VASH2, VIL1, VIM, VSNL1, VWA3A, WDCP, WDFY4, WDHD1, WDPCP, WDR17, WDR31, WDR90, WFDC1, WFDC3, WIF1, WRAP73, XBP1, XCR1, XDH, ZDHHC2, ZFAND2A, ZFYVE26, ZNFX1, ZP4

Column: Table1.XLSX-Semen_Peak_Semen_Late-Gene_ID
Caption: Click here for additional data file
Genes (32): ARMC2, CCDC39, CFAP69, DACH2, DDX60, DYRK3, EML5, ENKUR, ERAP1, GPAM, HECTD2, LECT2, LRRC74B, LXN, MAP3K19, MMP7, MVK, MYBL1, NR2E1, PCLO, PER3, PPIL2, PTH1R, RSAD2, RSPO1, SLC44A5, STC1, STIL, SYNE1, TMEM115, TNNC2, WSCD2
